Paper: PMC7185635
Source: Rummagene, which extracts columns of genes from supplementary tables. Genes are given as human symbols even where the study used another organism, and not in the table's order.

Column: main.nxml--Unnamed_0
Caption: IL-5, IL-6, IL-10, IL-12, IL-15, IL-18, IL-23, IL-27, TGF-β, TNF-α, IFN-γ, as shown in **Table 1**  Cytokine production and receptor expression in microgliaIL-1IL-1raIL-2IL-3IL-4IL-5IL-6IL-7IL-10IL-12IL-13IL-15IL-18IL-23IL-27TNFαIFNγTGFβM-CSFGM-CSFChemokines
Genes (13): IL10, IL13, IL15, IL18, IL1B, IL1RN, IL2, IL27, IL3, IL4, IL5, IL6, IL7
